Gene lists read by software from the paper's tables and supplementary files (Rummagene). Names were converted to human gene symbols, whatever the organism studied; row order is not kept.

Genes (27): NOL4, MTSS1, ZNF334, COG5, DNAH9, TMEM184A, TPD52, DAPK3, SUPT3H, MYO10, RAPGEF2, KMT2C, PCCA, MAPKAPK5, PPP2R1A, TAB2, EXOC4, WWOX, CNTN3, U2SURP, ARHGAP21, LAT2, PRDM11, RNF111, SLC36A1, THSD7B, USP32
Column: NIHMS1535508-supplement-2.xlsx-Table_S2_Top_MWAS_results-hgnc_symbol
Caption: Studying the top MWAS findings (**Table S2**)

Paper: PMC7061076
